Source: Rummagene, which extracts columns of genes from supplementary tables. Genes are given as human symbols even where the study used another organism, and not in the table's order.

Genes (6): ALAS2 HMBS UROS FECH ALAD UROD
Column: wjh-17-9-107705.nxml-Table_1-Gene

Paper: PMC12476770
